Paper: PMC12164210
Source: Rummagene, which extracts columns of genes from supplementary tables. Genes are given as human symbols even where the study used another organism, and not in the table's order.

Column: 13059_2025_3640_MOESM1_ESM.xlsx-Supplementary_Table_S3-Core_Essential_Genes
Genes (215): ALYREF, AQR, ARCN1, BRIX1, CCT3, CCT4, CCT6A, CCT7, CCT8, CDC40, CDC5L, CDK17, CHD4, CHMP2A, CLTC, COPA, COPB1, COPS2, COPS4, COPS6, COPS8, COPZ1, CSE1L, CTDNEP1, DDB1, DDX18, DDX46, DDX49, DDX51, DNM2, DYNC1H1, DYNC1I2, DYNC2I1, EEF2, EFTUD2, EIF1AX, EIF2B4, EIF2S2, EIF3A, EIF3B, EIF3C, EIF3D, EIF3F, EIF3G, EIF3I, EIF4A3, EIF5B, ERH, ETF1, EXOSC10, FTSJ3, GAR1, GFUS, GNL3, GTF3C4, HAUS7, HEATR1, HNRNPC, HNRNPK, HNRNPM, HNRNPU, HSPA9, HSPE1, INTS9, KARS1, KICS2, KPNB1, LIAS, LSM4, LSM6, MRPS31, MSANTD3, NACA, NAPA, NAPG, NEDD8, NUDT21, NUP133, NUP205, NUP54, NUP93, NUP98, NXF1, PABPN1, PAPOLA, PFDN2, PHB1, PHB2, PHF5A, POLR2D, POLR2F, POLR2I, PPP2R1A, PRKAB2, PRPF18, PRPF19, PRPF3, PRPF31, PRPF38A, PRPF8, PRUNE1, PSMA1, PSMA2, PSMA3, PSMA6, PSMB2, PSMB3, PSMC1, PSMC2, PSMC4, PSMD1, PSMD11, PSMD7, RAN, RBM17, RILPL2, RPA1, RPA2, RPL10, RPL10A, RPL11, RPL12, RPL13, RPL13A, RPL14, RPL18, RPL18A, RPL19, RPL23A, RPL24, RPL26, RPL27, RPL3, RPL30, RPL31, RPL32, RPL34, RPL35, RPL35A, RPL36, RPL37, RPL37A, RPL38, RPL4, RPL5, RPL6, RPL7, RPL7A, RPLP0, RPLP2, RPN2, RPS11, RPS13, RPS14, RPS15, RPS15A, RPS17, RPS18, RPS19, RPS20, RPS24, RPS26, RPS27A, RPS3, RPS3A, RPS4X, RPS5, RPS6, RPS7, RPS8, RPS9, RPSA, RRM1, RUVBL1, RUVBL2, SDAD1, SF3A1, SF3A2, SF3B1, SF3B2, SF3B3, SF3B4, SF3B5, SFPQ, SKIC8, SMC3, SNRNP200, SNRNP27, SNRPD1, SNRPD2, SNU13, SRCAP, SRFBP1, SRSF1, SRSF3, SUPT5H, SUPT6H, SUPV3L1, TFIP11, THOP1, TIMM10, TUBA1B, TUBGCP2, U2AF1, U2AF2, UBA1, USP39, VCP, WDR12, XAB2, XPO1, YY1, ZBTB48, ZC3H13, ZNF207

Column: 13059_2025_3640_MOESM1_ESM.xlsx-Supplementary_Table_S3-Core_Nonessential_Genes
Genes (899): ABCG8, ACCSL, ACTL7A, ACTL7B, ACTL9, ACTRT1, ADAD1, ADAM18, ADAM2, ADAM20, ADAM30, ADGRD2, ADGRG7, ADH7, AFM, AICDA, AIPL1, ALPG, ALPI, ALX3, AMELX, ANKRD30A, ANKRD60, ANTXRL, APOA4, APOBEC1, APOF, AQP12A, AQP8, ARGFX, ART1, ASB17, ASIC5, ASZ1, ATOH1, ATP4B, ATP6V1G3, AWAT1, AWAT2, B3GNT6, BANF2, BARHL1, BEND2, BHLHE23, BMP10, BMP15, BPIFA1, BPIFA3, BPIFB3, BPIFB6, BPIFC, BPY2, BRDT, BSND, C10orf120, C10orf53, C16orf78, C17orf78, C1orf146, C20orf173, C20orf203, C8A, C8B, CABP2, CABP5, CABS1, CACNG2, CACNG3, CACNG5, CATSPER4, CBLL2, CCDC172, CCDC83, CCKAR, CCL1, CCT8L2, CD200R1L, CDCP2, CDX2, CDX4, CDY1, CDY1B, CDY2A, CDY2B, CEACAM7, CELA2A, CELA3A, CELA3B, CER1, CETN1, CFHR2, CFHR5, CHAT, CHRNA6, CHRNB3, CLCA1, CLDN17, CLEC2A, CLEC3A, CLEC6A, CLRN1, CNBD1, CNGA2, CNGB3, CNPY1, CNTNAP5, COL20A1, COX7B2, CPXCR1, CRNN, CRX, CRYGB, CSH1, CSHL1, CSN2, CSN3, CST11, CST4, CST5, CST8, CST9, CST9L, CSTL1, CT45A2, CT45A5, CT47A11, CTCFL, CTRB1, CXorf66, CYLC2, CYP11B1, CYP11B2, CYP26C1, CYP2A13, CYP2C19, CYP4A22, CYP4F8, CYP7A1, DAZ1, DAZ2, DAZ3, DAZ4, DAZL, DCAF4L2, DCAF8L1, DCANP1, DDI1, DDX4, DEFA5, DEFA6, DEFB103B, DEFB104A, DEFB106A, DEFB107A, DEFB118, DEFB123, DEFB126, DEFB127, DEFB129, DGAT2L6, DGKK, DMP1, DMRT1, DMRTB1, DMRTC2, DPRX, DRD3, DRGX, DSG4, DSPP, DTX2, DUSP21, DUX4, DUXA, DYNAP, EFCAB3, EGR4, ELOA2, ENTHD1, ESX1, EVX1, F13B, F9, FABP2, FAM47A, FAM47B, FAM47C, FCRL4, FEZF1, FEZF2, FFAR1, FGF3, FGF4, FGF6, FIGLA, FLG2, FMR1NB, FNDC7, FNDC9, FOXB1, FOXB2, FOXD4L3, FOXD4L4, FOXE3, FOXN1, FOXR1, FRG2, FRMD7, FSCB, FUT5, FUT9, G6PC1, GABRA1, GABRA6, GAGE1, GAGE2C, GALNTL5, GALR1, GALR3, GARIN3, GARIN4, GARIN6, GBP7, GCG, GCM2, GDF2, GFRA4, GFRAL, GH2, GHRH, GHSR, GJA10, GJA8, GK2, GKN2, GLRA1, GLRA2, GLT6D1, GML, GOLGA6L2, GOT1L1, GPR101, GPR119, GPR139, GPR148, GPR151, GPR152, GPR26, GPR31, GPR32, GPR45, GPR50, GPR52, GPR78, GPRC6A, GPX5, GPX6, GRK1, GRM4, GRM5, GRM6, GSC2, GSTA5, GSX1, GSX2, GUCA2A, GUCY2F, H1-8, H2AC1, H2BC1, H2BW1, H2BW2, H4C7, HAO1, HCRTR2, HDGFL1, HHLA1, HMX1, HOXB1, HOXD12, HRG, HRH3, HSFY1, HSFY2, HTN3, HTR1A, HTR2C, HTR3C, HTR3D, HTR3E, HTR5A, HTR6, IAPP, IFIT1B, IFNA10, IFNA14, IFNA16, IFNA17, IFNA2, IFNA21, IFNA4, IFNA5, IFNA6, IFNA7, IFNA8, IFNB1, IFNK, IFNL1, IFNL2, IFNL3, IFNW1, IL12B, IL13, IL17A, IL17F, IL21, IL22, IL25, IL26, IL3, IL31, IL36A, IL36B, IL36RN, IL38, IL9, INS, INSL5, INSL6, INSM2, INSRR, IQCF1, IRGC, ISX, ITIH6, IZUMO2, KASH5, KCNA10, KCNB2, KCNG4, KCNK10, KCNK16, KCNK18, KCNV1, KHDC3L, KIF2B, KIR2DL1, KIR3DL3, KLK12, KLK9, KRT2, KRT25, KRT26, KRT28, KRT33A, KRT35, KRT36, KRT37, KRT38, KRT40, KRT71, KRT73, KRT74, KRT75, KRT76, KRT77, KRT78, KRT82, KRT84, KRT85, KRT86, KRT9, KRTAP1-1, KRTAP10-1, KRTAP10-10, KRTAP10-11, KRTAP10-12, KRTAP10-2, KRTAP10-4, KRTAP10-5, KRTAP10-6, KRTAP10-7, KRTAP10-8, KRTAP10-9, KRTAP11-1, KRTAP13-1, KRTAP13-2, KRTAP13-3, KRTAP13-4, KRTAP15-1, KRTAP17-1, KRTAP19-3, KRTAP23-1, KRTAP26-1, KRTAP3-2, KRTAP4-11, KRTAP4-12, KRTAP4-2, KRTAP4-4, KRTAP4-7, KRTAP5-2, KRTAP9-2, KRTAP9-3, KRTAP9-4, LALBA, LBX1, LCN9, LCT, LGALS13, LGALS14, LHFPL5, LHX3, LHX5, LIM2, LIN28A, LIPM, LRIT1, LRIT2, LRRC10, LUZP4, LYZL1, LYZL2, LYZL6, MAGEA10, MAGEA11, MAGEB1, MAGEB10, MAGEB18, MAGEB3, MAGEB4, MAGEC3, MAS1, MAS1L, MBD3L1, MBD3L2, MBL2, MC2R, MC3R, MC5R, MEP1A, MEP1B, MEPE, MFRP, MMD2, MMP20, MMP21, MMP26, MMP27, MOGAT3, MORC1, MRGPRD, MRGPRX1, MRGPRX2, MRGPRX4, MS4A10, MS4A13, MS4A5, MSGN1, MT1B, MTNR1B, MUC17, MUC7, MUCL3, MYBPC3, MYF5, NANOGNB, NANOS2, NCR2, NDST4, NEBL, NEUROD2, NEUROD4, NEUROD6, NEUROG1, NKX2-1, NKX2-2, NLRP4, NLRP5, NLRP8, NLRP9, NMS, NOBOX, NOTO, NOX3, NPFFR1, NPHS2, NPSR1, NPVF, NR2E1, NUTM1, NYX, OC90, OLIG2, OLIG3, OOSP2, OPALIN, OPN1LW, OPN5, OR10A2, OR10A4, OR10A5, OR10H1, OR10H2, OR10H3, OR10J1, OR10R2, OR10S1, OR10X1, OR10Z1, OR11A1, OR12D2, OR12D3, OR13C3, OR13D1, OR14A16, OR1A1, OR1A2, OR1B1, OR1D2, OR1E1, OR1E2, OR1G1, OR1L6, OR1N2, OR1S1, OR1S2, OR2AK2, OR2AT4, OR2C1, OR2C3, OR2D2, OR2D3, OR2F1, OR2G2, OR2G3, OR2H1, OR2J2, OR2L3, OR2T1, OR2T10, OR2T12, OR2T2, OR2T27, OR2T33, OR2T4, OR2T5, OR2W1, OR3A1, OR3A2, OR3A3, OR4C11, OR4C3, OR4D1, OR4D10, OR4D11, OR4D9, OR4K17, OR51B6, OR51D1, OR51F2, OR51T1, OR51V1, OR52A1, OR52A5, OR52B2, OR52B6, OR52E8, OR52I2, OR52K2, OR52L1, OR52M1, OR52R1, OR52W1, OR56A1, OR56A4, OR56B1, OR5AU1, OR5C1, OR5I1, OR5M1, OR5M10, OR5P2, OR5P3, OR5T1, OR5T2, OR5T3, OR5V1, OR5W2, OR6A2, OR6K6, OR6S1, OR6V1, OR7A17, OR7C2, OR7D4, OR7G2, OR8A1, OR8B8, OR8G5, OR8U1, OR8U3, OR9Q2, OTOP1, OTOP3, OTOR, OTP, OTUD6A, OTX2, PAGE3, PANX3, PASD1, PAX1, PAX4, PBOV1, PCARE, PDCL2, PDE6H, PDILT, PDX1, PDYN, PGK2, PGLYRP2, PGLYRP3, PIWIL1, PIWIL3, PKD1L3, PLA2G2E, PLA2G2F, PLA2G4E, PNLIP, PNLIPRP1, PNLIPRP2, PNPLA5, POM121L12, POTEA, POTED, POTEG, POTEH, POU3F4, POU4F2, POU4F3, POU5F2, PPP3R2, PRAMEF1, PRAMEF19, PRAMEF2, PRAMEF4, PRAMEF7, PRB1, PRB4, PRDM13, PRDM14, PRDM7, PRDM9, PRG3, PRLH, PRLHR, PROP1, PRR27, PRSS33, PRSS37, PRSS38, PRSS41, PRSS55, PRSS58, PSKH2, PTF1A, RAX, RAX2, RBM46, RBMXL2, RBMY1A1, RBMY1B, RBMY1D, RBMY1E, RBMY1F, RBMY1J, RBP3, RBPJL, RD3, RDH8, REDIC1, REG3A, RESP18, RETNLB, RFPL3, RFPL4B, RFX6, RHO, RHOXF2, RNASE10, RNASE11, RNASE12, RNASE13, RNASE8, RNASE9, RND2, RNF113B, RNF17, RP1, RP1L1, RPE65, RPTN, RS1, RTL4, RTP1, RTP2, RXFP2, RXFP3, S100A7A, S100G, SAGE1, SAMD7, SAXO5, SCGB1D1, SCN10A, SCP2D1, SCRT2, SDR9C7, SEC14L3, SEMG2, SERPINA12, SERPINA7, SERPINA9, SERPINB12, SHCBP1L, SHOX, SI, SIGLECL1, SIX6, SLC10A2, SLC13A1, SLC17A2, SLC17A6, SLC18A3, SLC22A12, SLC22A13, SLC22A24, SLC22A25, SLC22A6, SLC22A8, SLC22A9, SLC25A2, SLC25A31, SLC2A2, SLC2A7, SLC32A1, SLC34A1, SLC36A3, SLC39A12, SLC6A18, SLC6A5, SLC6A7, SLC7A13, SLCO1B1, SLCO6A1, SLITRK1, SLITRK2, SOHLH1, SOX1, SOX14, SP8, SPACA1, SPACA5, SPACA7, SPATA16, SPATA21, SPATA31A7, SPATA31D1, SPATA32, SPEM1, SPINK14, SPO11, SPPL2C, SPRR4, SSTR4, SSX3, SSX5, SSX7, STATH, STPG4, SULT6B1, SUN5, TAAR1, TAAR2, TAAR5, TAAR6, TAAR8, TAAR9, TAS1R2, TAS2R1, TAS2R13, TAS2R16, TAS2R39, TAS2R40, TAS2R41, TAS2R42, TAS2R43, TAS2R46, TAS2R50, TAS2R60, TAS2R7, TAS2R8, TAS2R9, TBC1D21, TBL1Y, TBPL2, TBR1, TBX10, TBXT, TCHHL1, TEDDM1, TEX101, TEX13A, TEX28, TEX44, TEX55, TFAP2D, TFDP3, TGIF2LX, TGIF2LY, TGM6, TKTL2, TLX1, TMEM132D, TMEM174, TMEM207, TMEM225, TMIGD1, TMPRSS11A, TMPRSS11B, TMPRSS11F, TMPRSS12, TMPRSS15, TNR, TPD52L3, TPH2, TPRX1, TPTE, TREML4, TRHR, TRIM40, TRIM42, TRIM43, TRIM48, TRIM49, TRIM51, TRIM60, TRIM67, TRIML1, TRPC5, TRPC7, TRPM1, TRPV5, TSBP1, TSGA13, TSHB, TSPAN16, TSPO2, TSPY1, TSPYL6, TSSK1B, TSSK2, TXNDC8, TYR, UBQLN3, UMOD, UROC1, USP17L2, USP26, USP29, UTS2R, VAX1, VCX3A, VHLL, VN1R2, VN1R4, VN1R5, VPREB1, VRTN, VSX2, WFDC10A, WFDC11, WFDC9, XAGE2, XAGE5, XKR7, ZAN, ZCCHC13, ZG16, ZIC3, ZIM3, ZNF648, ZNF679, ZNF804B, ZNRF4, ZP2, ZP4, ZSWIM2

Column: 13059_2025_3640_MOESM1_ESM.xlsx-Supplementary_Table_S5-Gene_Target
Genes (13): BLM, CANX, CAPN1, DNAJC19, FAU, IPO8, KRAS, MRPL49, MRPS11, SEL1L, SPDYC, SYVN1, ZNHIT2
